Paper: PMC6722422
Gene lists read by software from the paper's tables and supplementary files (Rummagene). Names were converted to human gene symbols, whatever the organism studied; row order is not kept.

Column: mSystems.00323-18-st004.txt--Factor_Name
Genes (17): EBF1, ELF5, HMGA2, IL6, MAF, MEIS1, MSC, NFE2, NFE2L2, NFYA, PITX3, SOX2, SP2, STAT3, SULT1A1, TFAP2A, TFAP2B

Column: mSystems.00323-18-st002.txt--Gene_Symbol; mSystems.00323-18-st002.txt--ENSG
Genes (67): A2ML1, ABLIM1, ADGRL2, ALG1, ANPEP, ANXA1, ARL8B, ASAP3, CANX, CAST, CDH1, COL1A1, CRYBG2, CSTA, CUEDC2, DENND1A, DENND1B, DKK1, DNM3, DSTN, F3, FADS2, FDX1, FN1, GAREM1, GLTP, HIGD1A, HSP90B1, IL7R, ITGB1, KRR1, KRT23, LAMA3, LAMC1, MAL2, MAP3K8, MIF, MKI67, MMADHC, MT1X, MYC, NAP1L1, NEBL, NFATC2IP, PCDH7, PIEZO1, PLAT, PRKCH, PRRC2A, PRRC2C, RHOV, RPL15, RPL27A, RPS12, RPS14, S100P, SLC5A6, SLC7A5, SORCS2, TMED2, TMEM219, TYRP1, UBL5, UGT1A6, VEGFA, VPS4B, ZFAND6

Column: mSystems.00323-18-st003.txt--g_id
Genes (29): ACTB, ANXA11, B4GALNT3, CIDEB, CLMB, DHRS1, EML3, FBXL18, FLRT2, FSD1L, GJC2, GUK1, HR, LTB4R2, MINK1, NAV2, NOP9, PALLD, PARD6B, PDE4DIP, PLXDC2, PMEPA1, SERPINE1, ST3GAL4, TGFBI, TGM1, TINF2, TPM4, TRIM56
